Paper: PMC10204695
Gene lists read by software from the paper's tables and supplementary files (Rummagene). Names were converted to human gene symbols, whatever the organism studied; row order is not kept.

Column: 41574_2023_Article_845.nxml--Causative_gene
Caption: their dysregulated accumulation in cells and mutations in genes associated with lipid droplets (Table **1**)  Genetic factors associated with lipid droplets in human diseasesDGAT1DGAT2FITM2CIDEAAPOBAPOEPNPLA317β-HSD13CIDEBTM6SF2MBOAT7ATG7ABCB4SLC30A10PLIN2PLIN3PNPLA2ABHD5LIPAAGPAT2BSCL2CAV1PTRFLMNA and LMNCPPAR-γPLIN1CIDECLIPE
Genes (25): ABCB4, ABHD5, AGPAT2, APOB, APOE, ATG7, BSCL2, CAV1, CAVIN1, CIDEA, CIDEB, CIDEC, DGAT1, DGAT2, FITM2, LIPA, LIPE, MBOAT7, PLIN1, PLIN2, PLIN3, PNPLA2, PNPLA3, SLC30A10, TM6SF2
